Source: Rummagene, which extracts columns of genes from supplementary tables. Genes are given as human symbols even where the study used another organism, and not in the table's order.

Genes (14): ASXL2 NSD1 YAP1 ARID4B MYC CCNA2 KDM6A PDGFRA CD14 FOXM1 BIRC5 MKI67 CLSPN CCNT1
Column: mmc4.docx-2-Gene

Genes (15): RBX1 LDHA HLA-E GABARAP CCL5 ABI1 GSTM4 B2M MYL9 ALDOA ZMYM2 MS4A1 TYROBP MYBL2 TXN
Column: mmc4.docx-3-Gene

Paper: PMC11220529
